Paper: PMC5278418 (part 3 of 4)
Source: Rummagene, which extracts columns of genes from supplementary tables. Genes are given as human symbols even where the study used another organism, and not in the table's order.

Column: srep41408-s4.xls-NPC1KO1_vs_WT_LYS-Unnamed_1
Caption: Supplementary Table S3
Genes (2255): SLC25A19, RPL7, AKR7A2, GATB, RPL5, TIMM13, TAX1BP1, SLC38A5, STX5, RPL7L1, CACNA2D1, MRPS31, IMPDH2, LGALS1, SRP14, TMEM59, NPC1, COX6A1, TSPO, HNRNPU, SNW1, AATF, ATPAF1, HSD17B12, PHF6, SSRP1, ETFA, SNRPF, ATP13A1, MDC1, UTP15, KPNA6, SEC31A, RBBP4, BCS1L, TMED2, MANBA, TMEM43, EIF3H, RPL10, PRDX6, STRAP, MGST1, SORT1, UQCRB, COLGALT1, VPS35, COPB2, PFKP, YWHAG, DIDO1, DDX5, PALM2AKAP2, NAT10, HEXB, FSTL3, UQCRC1, EIF5B, BASP1, PKN2, CHMP4B, GOLGB1, PPIF, PSMB3, CALCOCO2, NDUFS2, RCN1, CMPK1, MAGOHB, FARP2, EIF3A, NARS1, UQCRQ, RACK1, NSA2, MYO6, CYB5R1, MISP, CKAP5, TMEM214, NOTCH3, DMAC1, MACROD1, NDUFB11, CTPS1, OSBPL10, TIMM44, GRPEL1, NUDT21, FKBP11, VBP1, NSUN2, IFI30, DHCR7, NFIC, ALDH18A1, EGFR, COQ8B, NEDD4, RARS2, EIF4E2, EVPL, PDS5A, POR, NT5DC2, GNL3, FADS2, MYDGF, CREG1, MRPL23, TMEM9, CSTF1, MYO1B, ERLIN1, DHRS7, IMP3, NPTN, MAN1B1, HNRNPA0, H4C1, AGPS, PRPF31, AIMP2, TMEM33, GSTK1, ARL8B, H1-10, CCT4, LGALS3, GPD2, RPL13A, PLP2, TMEM14C, FASN, RPS17, PNN, B4GALT1, PLBD1, MRPL27, DHX9, EEF1G, UGGT1, RPS4X, CHD1, UBA1, CTNNBL1, PLCB3, ERLIN2, NUP205, CCT8, NOMO2, ERAL1, MLEC, COX6B1, TUBB8, MRPL1, GPC1, NUP98, USP39, CTSL, CARS2, PITRM1, RTCB, MRPS25, LDHB, ATP2B1, LAMC1, CISD2, SEC61G, SNRPA1, TMED1, LRRC8D, VDAC3, HADHA, EIF2AK2, UFL1, DKC1, GM2A, ASCC3, CTNNB1, GFPT2, RPL31, RPS15, RAB2A, SYNCRIP, CPNE1, ERH, NDUFS8, AFG3L2, ATL3, DBN1, PDIA4, NPEPPS, FECH, TMEM201, NDUFA10, TMX2, NDUFA6, LMAN1, SNRPB2, HAX1, MRPL28, FLNC, HNRNPD, DRG1, LUZP1, LSS, SRRM2, HMGN5, RAD21, ATAD1, CSE1L, GLB1, RAB42, NOP9, TAGLN, NT5DC3, LPCAT3, NOP10, GLS, RPS27A, HNRNPL, HNRNPC, LDLR, MRPS16, SRSF5, CHD4, CAPNS1, H3-3A, HSPA4, ARPC1B, APOO, S100A11, TNFSF9, WBP11, CDC27, RFC4, DNAJB11, SMC2, EEF1D, MAT2A, PGRMC1, GPX1, TARDBP, TOE1, GNL2, SNRNP200, SLC7A11, SNRPD2, SPCS2, MRPL13, CDH13, HNRNPA1, NDUFA2, ABCB7, HEATR1, LYAR, DDB1, CMSS1, EIF4H, CCT6A, SLC27A2, NONO, ITPR1, NXF1, AP2S1, NME2, EIF3M, COMT, LAMA5, PPL, GRSF1, RPL18A, ME3, CEBPZ, RPL14, IGF2R, DHTKD1, PABPN1, EXOSC5, ANXA3, DDX20, PWP1, NCEH1, IGF1R, IDH3A, TOR1A, MTCH2, EPB41L1, TFB1M, RPL9, ACTG2, MTDH, SERINC3, TIMM10B, ELAC2, ACADM, ABCC1, SAMM50, NDUFB3, ANKLE2, DSTN, PDE3A, CHERP, PIGU, AUP1, DDX47, F3, LRP8, SPOUT1, STX6, MRPL14, CD55, ATP5ME, SET, PTPRK, PTRH2, KIF20A, PTPRF, NDUFA11, CUL4A, AGPAT5, TLN2, ANXA1, MCM5, RPL11, YBX3, RAB18, ARPC5L, EIF3D, MRPS35, HMGA1, ZMPSTE24, CTSB, PCBP2, GOLGA1, LGMN, KIF5B, PLEC, ARHGAP17, ACOT9, PRPF6, COMMD9, ABCD3, SORBS2, NQO1, ENG, NDRG1, RPS3A, NAPA, CDK1, TMEM106B, GALNT1, S100A10, EPHX1, RPL27A, STT3B, GLA, GPX8, RPLP2, TMEM65, EDIL3, PRDX5, EMC7, SF1, AARS1, FLOT2, DNMT1, HNRNPF, PAM16, LAMA4, GART, CSNK1G2, RPL29, OPA1, SUPV3L1, TUBA1C, ARHGDIA, RRP8, NDUFB6, PSMC1, MAN2A1, TSPAN6, MRPS7, RDX, TSR1, ALDH5A1, PGK1, RPS12, RBM4, ME2, HCCS, GADD45GIP1, CLPX, SOAT1, PPIH, FLNA, SEC24C, MRC2, ALDH9A1, NUP107, NFS1, NADK2, IDH2, STXBP3, NDUFB9, QPCTL, SLC25A12, CCT3, ALDH6A1, ECH1, UGP2, SLC25A1, CRIP2, MOV10, PRKAR1A, FLOT1, RPL17, WLS, COL7A1, HMOX1, IGF2BP3, CACYBP, LDHA, CMC1, CYB5R3, TPD52L2, MPV17, RAE1, IMMT, ITGB4, C8orf33, RAP1A, MARS2, JUP, CNOT9, MRPL9, COPB1, SLC7A2, SMPD1, POGLUT3, RPS7, CYP51A1, WDFY1, METAP1, PRKAR2A, HSD17B10, KIF2A, GALNT3, LMNB2, EPDR1, NDUFV2, NDUFS6, NDUFS3, EPPK1, CHP1, ATP6V0D1, DAG1, ATP5PO, RRM1, HDAC2, VRK1, HINT1, TOMM70, PPP1CB, PSMD3, RPS20, PALM, RANBP2, PRPF40A, GIT1, QSOX1, ABCB10, RRBP1, PSAP, COPE, ABCF2, MRPL54, RPL24, HNRNPH3, EMC2, ITGA1, GALNT7, GNAQ, VASN, DLST, ATAD2, NCAPD2, HTRA2, HIP1, CYB5A, GNA11, STEAP4, NDUFB4, PGD, MRPL17, ECI1, SERPINH1, WNT5A, SF3B2, RPS3, ZC3HAV1, PHF5A, MRPL11, SDR39U1, CHD3, SNX9, ACO2, RPS2, RALY, FAU, APEX1, RBM26, DDX41, IKBIP, PPIE, CYSTM1, IGF2, DDX54, ANXA5, RANBP1, MARCKSL1, DDX42, CDC42BPB, DAAM1, YWHAH, SERBP1, RNPS1, LRRFIP1, CSTB, ORC3, PELP1, BST2, NUP62, ITM2C, U2AF1, PLBD2, MBOAT7, SF3B4, TIMP3, COL12A1, ACAA2, PRCP, KPNA1, FIP1L1, TMTC3, FKBP10, EPB41L2, FAM162A, GTF2I, SUPT16H, TIMM50, ASPH, STX7, RBM8A, CFL1, KTN1, ITGA5, RBM28, LGALS3BP, ATP5MF, SART1, RPS15A, CD151, LMNA, NOL10, CXADR, NDUFS7, PABPC4, RPS18, RBM27, ERGIC1, GABARAPL1, CBX5, PRPS2, BCAT2, SLC16A1, CPS1, RPF2, SLC27A4, SMC3, MRPL52, UBE2I, ATP6V1D, SLC16A3, SLC25A10, PSMC2, NRAS, PLS3, OCIAD1, GSTM3, SLC1A4, SCPEP1, L1CAM, IRF2BP2, ANO6, ATP1B3, CCPG1, EBNA1BP2, PABPC1, HNRNPDL, NDUFAF2, SRSF3, MCAT, RAB11B, PLGRKT, MYO3B, ABCF1, HACL2, TFAM, RRS1, HP1BP3, HSPE1, SEMA3C, SDF2L1, TMEM126A, KIF14, SLC15A4, RPS19, EEA1, NOP58, PAWR, GTF3C5, MECR, EIF2S1, MRPL40, MTHFD2, SRP68, ATP6V0A1, CPSF6, DNAJC13, MYL6, RAB5A, OSTC, ACSL4, ATP6V1E1, APOB, HNRNPM, STAG2, MRPL58, CLIC1, QSOX2, SAFB, HNRNPUL1, IGFBP7, ACTR2, PSME1, ETFDH, NFU1, PIP4K2A, ACP2, MPHOSPH10, HTRA3, NDUFA12, FARSA, NIPBL, MYBBP1A, STEAP3, G3BP1, MAP4, MKI67, NUP155, DYNC1I2, GDI2, ATP6V1G1, HEXA, TXNDC5, HSD17B8, TUBB4B, MRPL10, PHB1, MYOF, NDUFS1, HARS1, TRIM28, MAK16, SRP54, CNPY2, SKP1, UTRN, GLRX3, NAGLU, NNT, VAPB, CANT1, MFF, PHB2, HCFC1, ANXA6, HSPA13, SPACA1, RAB1B, LOXL2, SLC44A1, TOR4A, UTP3, MRPL42, WDR5, ERBIN, MACROH2A1, ARPC1A, NOC2L, ATP5F1D, TCP1, SUB1, MALSU1, RDH13, SMU1, DHODH, PRIM2, NDUFA9, ARF1, RMDN3, MRE11, PDIA6, KIDINS220, MRPL46, TNIP1, NDC1, FKBP2, DCXR, PI4K2A, HLA-A, CD276, BCAM, PIGK, SLC25A3, TUBA4A, PDPR, VPS13A, COX20, PTPN1, OSMR, ENO1, CAT, ANXA7, ZC3H15, DDX27, SSB, DHX30, CD59, MPDU1, HK1, GRHPR, ACKR3, TACSTD2, MRPS28, SPNS1, EIF4A1, MAN2B1, RRAS2, PSMA7, SF3A3, DHX15, RPLP1, FAHD1, UXS1, BAIAP2, FKBP8, SPPL2A, TMX3, RCC1L, TNFRSF10B, RSU1, NOC3L, PTGES3, CMAS, DDX39B, YWHAB, VCL, DIMT1, ESYT1, FADS1, SLC25A4, GOLGA4, RBFOX2, NAP1L1, RPS28, PTPMT1, AQR, GIPC1, TPX2, TFB2M, HMGB1, ALDH7A1, SRI, TUBA1B, LAMP1, ALCAM, OSBPL8, GCSH, RAB35, EARS2, CTSZ, RPL36AL, TJP1, GABARAPL2, PSMA6, DLAT, COA7, CCDC51, MET, RPS5, MCFD2, MFN2, TRA2A, PGAM5, AHNAK, B2M, DIABLO, PFN1, SOD2, PVR, NUMA1, JAGN1, PYCR2, EPN2, TM9SF3, TARS1, SLC30A5, CTNNAL1, SCARB1, CNTNAP1, ELOVL5, ARPC3, H1-3, ATP11C, TMEM165, SNAP23, RPL10A, AIFM1, ASNS, RAB8B, NIPSNAP1, IDH3B, FGF2, HADH, SON, EIF6, NACA, CAND1, MRPL22, SUCLA2, STXBP2, HMGB2, GNB1, DDX6, PNPT1, EIF2A, VPS26A, AGMAT, TMPO, CDC42, SLC25A11, CSPG4, FTSJ3, TAP1, SURF1, RBM25, ABCC4, PROCR, MRPL16, MIA2, ITGB1, GPRC5A, H2AC14, LAMB1, MYH9, CLPB, PMPCB, PDCD6, HNRNPH2, SF3A1, SF3B3, SLC1A5, UBQLN1, ATRX, RTN4, MIMS1, PES1, EEF2, RRP12, DST, RHOB, FKBP4, ATP5PB, GJA1, SLTM, NUP210, EIF3E, TPP1, XRCC6, YLPM1, CASK, CCT7, H2BC21, NOTCH1, COPA, WDR36, IARS1, PSPC1, MRPL24, PPIC, MIPEP, SDF4, S100A6, TMED4, ARF5, CCN2, EXOSC4, NDUFAB1, SF3B6, SLIRP, LUC7L2, SHMT2, TTN, DDX23, HPRT1, ELOB, SPTBN2, RPL35, SLC38A2, SMPD4, FNDC3B, LUC7L3, VANGL1, DDX39A, MTX1, CPT1A, DDRGK1, RACGAP1, ROMO1, MRPS5, PSMD1, CPD, MCAM, ACADVL, IFITM2, MRPL12, SRP72, LONP1, H2AC20, HARS2, FDFT1, SRP9, C1QBP, FABP5, TUBB6, TRUB2, FOXK1, KIRREL1, CD320, RPL7A, KHSRP, MORF4L1, NHERF1, LRPPRC, RAB8A, ADGRG1, TXNRD1, VDAC2, FANCI, RHOF, DDX3X, COX7C, NDUFB5, DDX1, CSTF3, CD74, CSRP2, RPS13, PDHA1, PSMC4, TMCO1, SAFB2, THY1, PDZD11, GTF3C2, NUP50, VAMP8, CSRP1, PANX1, RAB31, SRSF9, LTBR, RPSA, YWHAQ, ATP5F1A, CXCR4, CD70, COX7A2, COX6C, ATP2B4, EIF1AX, VPS45, GATAD2B, SDAD1, RPL19, FKBP3, ATP6V1C1, UQCRC2, DDX17, DLD, FASTKD4, CPSF7, EXOSC10, EXOSC9, FUS, SERPINE1, RECQL, PDE12, NPM1, HSPA6, ARMC1, S100A4, RPS16, TIMM9, MGST3, HSP90B1, TLN1, KIAA2013, TRMT10C, PARVA, HMGN1, CDC5L, MRPL4, AK2, PLRG1, RCN2, GFM1, INF2, CLPP, DDX24, EFTUD2, MRPL15, RBM39, APP, EBP, COPZ1, DAD1, CAPZB, RNF213, TMEM132A, TIMM10, MRPL43, G3BP2, AHCYL1, DNTTIP2, KANK2, RPLP0, PRC1, COQ9, H3C1, SLC25A13, RAB27A, BUB3, CDK11A, SUN1, PIGS, NOL9, MESD, TMED9, PA2G4, NLN, NOL6, MRTO4, DDX10, ABCD1, NPLOC4, TMED3, TPBG, CDKN2A, RPS27, VAMP7, SLC39A10, PACSIN3, SCRIB, IDH3G, TAPBP, RPL38, SEC13, ENAH, ARPC4, SF3A2, P4HB, VAT1, MPZL1, NOC4L, ACAD9, TMEM223, NIBAN2, IMMP2L, ANKH, TECR, USP10, YES1, LAMTOR5, LMAN2, PXDN, MRPL45, TMA16, HMOX2, MRPS18A, SARS2, ATIC, ST13, DYNC1H1, PCCB, C4A, HSPA9, PUM3, EMD, LRPAP1, TAGLN2, DNM1L, TXN2, SLC7A5, NSUN5, NUP54, DNAJB1, APOOL, CLU, PLOD1, MCU, TIMP1, CRAT, RPL22, GNAI1, SLC43A3, CNNM3, LPCAT1, FLNB, WDR3, RPS26, TGM2, CCDC127, SDHA, CCT2, VIM, PRKCSH, NCLN, CSDE1, CNP, EZR, LARS2, PPP1R18, ABCC3, HYOU1, SCD, CCDC47, HDHD5, FN1, TRIO, VAPA, ANLN, TEX10, KPNB1, PRKCI, ETFB, RPL4, PHIP, FAP, IK, DECR1, TOP2A, PDLIM5, STX4, EIF3J, CRTAP, HSPA5, ATP5MG, STX12, RAB14, PDS5B, HNRNPAB, CSNK1A1, CTSC, UQCR10, PGAM1, CBX3, DNAJC10, HSBP1, STK26, GAA, ILF2, PC, ITGAV, FRG1, PSMD12, TREX1, RAB6A, NT5E, CCAR2, NAGA, LACTB, MTPAP, NUP93, SNRPN, CERS2, TSLIG3B, RPS11, MYO1C, TUBB, TEAD1, COL4A1, ATP5IF1, RAB7A, TOMM6, EHD2, MRPL21, CHMP5, PRSS23, SLC12A2, GLUD1, CTSD, EMC1, MPRIP, TPM4, S100A12, PRPF38A, ECE1, MYADM, SPRYD4, COA6, PGRMC2, NUMB, IPO9, HNRNPA3, RPL30, KPNA4, ANXA2, AK3, NDFIP2, DDOST, CAVIN1, DHX8, PRPF4, FDXR, PRDX4, FAF2, CD99, ELAVL1, ATP6V1A, SSBP1, PSMA5, YARS2, WDR77, POLR1A, EXOSC7, LANCL1, AP2M1, SPECC1L, MRPL50, MRPS23, SLC25A24, SPTBN1, HSPD1, MRPL47, PLXND1, DAB2, HDLBP, OXCT1, HIBCH, MAP1LC3B, THOC5, PDCD11, EHD3, LAMTOR1, GBA1, RCC2, PRXL2A, YWHAZ, CHCHD3, PRDX2, SEC23A, BROX, M6PR, SNRPC, SH3BP4, CAPZA2, MTFP1, PSMD7, BCLAF1, GALNT2, FUCA2, RPN2, PCMT1, HSPG2, GOSR1, VAMP2, API5, APMAP, RPS24, CUTA, SLC30A1, JAK1, RAB32, ACTC1, RPA1, AHNAK2, RHOG, NUCB2, RPL13, RPL32, SCARB2, ARF6, RAB21, RRP1B, ACAP1, DDX18, GIGYF2, CCN1, SYNE2, HIBADH, RAC1, ABCE1, UGDH, PTRH1, EXOSC2, SMARCA4, PMPCA, EIF5, WARS2, RBM34, NUDT19, NPC2, PPP2CA, SMARCA5, STX10, POLD1, BPNT2, AIMP1, FH, DUT, LIMA1, SF3B5, UTP20, CD9, CNBP, PRORP, GNB4, LARS1, IGF2BP1, LNPEP, SLC25A22, MARCHF5, SCAMP3, TGFBI, FDPS, DNASE2, CLYBL, LBR, POLR2H, TRIP13, ILK, TIMMDC1, DPM1, KIF4A, SLC7A1, PSME2, SDCBP, RPS6, GLG1, ACSL3, XRCC5, PRPF8, KARS1, EIF2S3, TXNRD2, PODXL, LMNB1, IPO7, PPT1, NDUFA13, IGSF3, PLA2G4A, NPM3, SPCS3, HSP90AB1, KRAS, AAAS, ABHD11, NBR1, RPS25, ECSIT, SNRPD1, PTCD3, FUNDC2, AARS2, OXA1L, ITM2B, BCAS2, RBMX, NUCB1, MRPL32, RHOC, CAV2, CKB, RAP2C, OXNAD1, POLR1C, NEXN, U2AF2, PRSS21, PLD1, ACTG1, AXL, NAP1L4, PTGFRN, DDX50, NOTCH2, CORO1B, UTP6, EIF3I, MTA2, COPG1, NOP16, RBM3, PDCD6IP, VDAC1, MRPL2, ATP6V1B2, TMED7, BAG2, LMO7, GAPDH, CAV1, EPB41, RPL18, FKBP9, RPL8, CLPTM1, LYRM7, ETHE1, HTATIP2, CNPY3, ITGB5, MOGS, SLC29A1, CLPTM1L, FUBP1, DNAJC11, MOSPD2, NUP133, UBAP2L, DNAJA1, ADAM9, FASTKD2, CPT2, FERMT2, BCAP31, PUS1, GOLGA2, RDH14, TIMM8B, NDUFA8, MSN, CPOX, PWP2, P3H3, ALPL, FARSB, MRPS27, MCM7, OCIAD2, H3C15, MRPS11, VWA8, ARPC2, RPL27, CAPZA1, CALM1, ERGIC2, ERMP1, HSPB1, BCKDHB, GSTP1, SEL1L, ITGB3, TWF2, PPFIBP1, SRSF7, NDUFAF3, BZW1, MRPL48, CLN3, CDC20, DAP3, RCL1, SARNP, MTERF3, HLA-B, CD81, NEU1, TUFM, ITGA6, ERO1A, MRPL3, CSTF2, SMARCC2, CLCC1, NDUFB10, MFN1, GNG12, ESYT2, MRPL53, TXNIP, PNO1, CLN6, PPAN, ATL2, STOM, UPF1, AKR1C2, FBN1, MRPS10, DDX28, RFC2, GOLIM4, UTP18, MTX2, STX16, FAM234A, RNF149, CYB5B, XPO1, SPECC1, GOLM2, TMX1, SRRT, ITGA3, MRM3, PLOD3, THOC2, MRPL41, EIF2S2, ZYX, RALA, TAMM41, RTRAF, SRSF10, GTPBP4, AKR1B1, TXN, PSMB5, TNFRSF1A, BCKDK, PPA1, RFC5, EIF1, PLXNB2, AGK, CLTA, SSR4, SLC26A2, SDHAF2, HNRNPK, PSMC3, MTHFD1L, MRPS34, LSM2, RCN3, CYCS, COX15, DNAJC8, TUBB3, SLC38A1, PARK7, ACAT1, NDUFA5, SLC4A7, MDH2, FNDC3A, ERP29, CAD, SEC63, H1-0, MRPS26, NUCLEOLIN, NHERF2, SNRPD3, DYNLL1, ROCK2, ALDH3B1, EEF1A1, MT-CO2, DBT, CS, MYL12B, TFRC, RPL28, ATP2A2, PRKDC, TCIRG1, HSP90AA1, SCFD1, KGD4, P4HA1, MRPS2, URB1, PACSIN2, BCCIP, PRPF3, CPM, AP2A2, TIMM21, GPI, METTL15, SUCLG2, GUK1, DNAJC3, TAP2, PSMA1, FEN1, FARP1, SQSTM1, UBTF, TRMT112, UTP4, CD99L2, ABLIM1, RAB23, ELOC, WDR43, MRPS30, CD44, RFC3, ARL6IP5, BCL2L13, MTREX, TOMM5, IFNGR1, NUP214, CALD1, PCK2, EMC8, KIF23, CHCHD6, TNPO1, EXOC6B, PAM, ASAH1, ILF3, RPL34, UQCC2, UHRF1, GOT2, LIPA, PDIA3, SNRPA, NRP1, MTCH1, SERINC1, SORL1, HSPA8, IARS2, NOP14, AKAP12, BRD4, MYO18A, LRRC59, MCCC1, PPIA, DDX19A, PYCR1, RAN, EIF4B, SIGMAR1, FAT1, HNRNPH1, ESD, IFITM3, CTNNA1, NCAPG, MAP1B, EIF3L, MRPL55, ALDOA, SCP2, TRAP1, CIRBP, RBM14, CCT5, GNAI2, HINT2, DNM3, KRT18, BOP1, TRNT1, NDUFV1, MRPS9, PAICS, LAPTM4A, HNRNPR, PAFAH1B1, FUBP3, DDX21, HSDL2, AURKB, PSMD13, ABCB6, TM9SF2, RTN4IP1, G6PD, UBXN4, BAZ1B, GLRX5, NAXE, SMARCC1, PQBP1, LLGL1, NUP160, PRDX3, EPRS1, TGFBR1, LIG3, FTH1, RSL1D1, GTF3C1, ACTN1, NOLC1, ZFPL1, AKAP1, GNA13, TOR1AIP1, ATP6V1H, CTNND1, STXBP1, BANF1, BRIX1, GSPT1, POLDIP3, ETF1, HPCAL1, MRPL19, MCM4, GNB2, WDR75, TMOD3, ACOT13, MIX23, AKAP8, CA12, EMC3, RRAS, RAB1A, BUD23, DHX16, VASP, IVD, TMEM192, DDX56, RPS21, STUB1, PRDX1, MRPS17, EIF4G1, PLEK, PPP2R1A, PRRC2C, CTSA, SLC22A5, FPGS, RPL6, PDIA5, PTP4A1, BCKDHA, NPR3, SCAMP1, RPL36, ADAM12, PSMA3, SNTB2, TXNDC12, ANKFY1, ATP5MK, SDHB, APOL2, GTPBP10, SUN2, FAM3C, MANF, PDAP1, EXOSC8, SF3B1, MMGT1, IFI16, OSBPL3, PSAT1, ERP44, PDHX, NDUFS5, COX5B, CENPF, NHP2, PUF60, MAGT1, FAHD2A, LCLAT1, PPIB, MRPS18B, P4HA2, AFAP1, NCSTN, TCOF1, PPIL4, GNAS, TOP1, NUP188, LETM1, TCERG1, HNRNPA2B1, DNAJA2, DHRS1, LARP1, SURF4, MYL9, ADAM10, RPS23, MICU2, ANTXR1, NUDC, NT5C3A, SRRM1, TMEM87A, MFAP2, PIP5K1A, PTGES2, RIF1, NSF, MFAP1, POFUT1, MRPL49, PTGES, CLTC, RPL3, COL4A2, ARCN1, SND1, SRSF6, STIP1, MMUT, DHRS4, EIF3F, PDXDC1, PSMD11, OSBPL9, EIF4A3, CRIM1, RAB10, GNS, HSPA1B, TOMM20, OXSR1, ALDH3A2, KPNA2, LAMTOR3, NID1, CSNK2A1, MCCC2, NME1, FSTL1, TSFM, OAT, SGPL1, RNASET2, PML, KIAA0319L, PHGDH, MYO1E, SYTL4, ERGIC3, RCC1, SCO1, AP2B1, CDCP1, NDUFAF1, MRPS12, RPA3, CLIC4, VARS1, SFXN1, TSPAN3, SFN, SMARCD1, SRSF1, NGDN, TRA2B, UTP14A, EWSR1, NIPSNAP2, DDX46, GCDH, H1-5, ARHGAP1, COL3A1, DNAJA3, SYAP1, SLC25A29, RAP1B, ALDH1B1, CD63, CORO1C, ECI2, SMARCE1, EIF4G2, ATP5PF, GANAB, TARS2, HACL1, P3H4, COL1A1, TOMM22, HSD17B4, SUMF2, SLC25A5, CALU, LPCAT4, MCM3, PTDSS1, ANPEP, AGRN, HLA-C, SLC19A2, FMNL2, EPHA2, SRPRA, DMD, GRN, MYH14, CD46, RDH11, YME1L1, STOML2, HIGD2A, MRPL37, NIT2, FBL, NOP2, DPP7, TACO1, LAMP2, RPL12, OGDH, NMT1, TPR, TIMM23, PTK7, ADAR, MRPL39, ACTN4, ABHD10, LRWD1, CCDC124, ISCU, TRIM14, TKT, KIF21B, MPG, NEGR1, ALYREF, GATD3, ACOX1, ARL1, MYO19, RPS8, ITGA11, ZNF326, AHCY, GOLM1, MSLN, GPATCH4, HTATSF1, ZNF207, SEC22B, TUBG2, UQCRH, TNC, PRPF38B, DIS3, RPL35A, CAVIN3, TM9SF4, CELF1, MMAB, LAMTOR2, KIAA1671, RAB9A, PEX14, CAPRIN1, TBL3, WDR1, POLDIP2, NKRF, UQCRFS1, CKAP4, HACD3, RPL15, RALB, COL5A1, FSCN1, NIFK, GCN1, DPY30, ATP1B1, NDUFAF4, COX4I1, H1-1, NDFIP1, TIMM8A, MVP, ACIN1, PON2, SNU13, TOR1AIP2, RPL21, BMS1, H2AC21, VCP, FBLL1, GNAI3, FIS1, TRIM25, RPS10, ISOC2, RUFY1, L2HGDH, ATXN2L, ANO10, DIAPH1, C8orf82, SEC11A, ATP5PD, DAZAP1, SNX27, WDR12, PSIP1, PTPRJ, ECHS1, RAI14, ATP2C1, FTL, PLD3, CDC73, LIMCH1, MRRF, PDHB, SLC35F6, SFPQ, SAR1A, USP5, PKM, MTHFD1, SPTLC1, ATP5F1B, NPNT, HPDL, KRR1, SLC3A2, ALG1, APLP2, HDAC1, ACAA1, ABHD17B, CAMK2D, FXR2, DNAJC5, MRPL34, IQGAP1, LPL, HTRA1, ATP1A1, UNC45A, TOMM40, GSR, CDH2, VLDLR, RBM17, UACA, FOLR1, PRAF2, SEC61A1, SMC1A, NCAPD3, PCSK9, EIF5AL1, AP2A1, PALLD, TRABD, ARSB, IL6ST, DARS2, GGH, ITGA2, CRYZ, FLII, ICAM1, ACTR3, LMBRD1, SMCHD1, SNRPE, CLCN7, NOL11, EDF1, GLT8D1, MIF, NOSIP, CD109, RPL26, SRPRB, MRPL20, CPSF1, CANX, ATAD3A, GAL, MRPS6, MAGED2, TOP2B, DLG1, LSG1, RPN1, PTBP1, SACM1L, ACTL6A, CYC1, SPTAN1, DEK, MATR3, PPOX, PCYOX1, YBX1, CHLSN, RARS1, BSG, MIA3, SRSF11, SLC25A6, EMG1, GOLPH3, EPHA5, HM13, CAP1, EIF3C, MRPL18, FHL1, SCCPDH, SSR1, U2SURP, HS2ST1, PARP1, PDLIM7, CALR, ARGLU1, SEH1L, DARS1, REEP5, RPL23, RBBP7, NSDHL, ADPGK, DSG2, ITPR3, PRMT1, SFXN3, NOP56, RPS9, MYH10, YWHAE, MTPN, FXR1, MRPL44, HIGD1A, CBR1, CTDSPL2, PBRM1, CISD1, HNRNPUL2, HADHB, NBAS, RAD50, P3H1, RUVBL2, PFKM, MARCKS, PLOD2, MRPS22, COXFA4, SMC4, ATPAF2, KHDRBS1, SLC31A1, PPP1CA, IPO5, BTF3, EEF1B2, CCDC86, NCOA4, TMED10, RANGAP1, CHCHD4, ACLY, LIN7C, ACOT2, PCBP1, DHX29, RPS14, PRPS1, THRAP3, PICALM, RHOT2, LRRC8A, RUVBL1, WRN, TBL2, PRPF19, SOD1, MRPL51, PLPP2, H2AZ2, EIF4E, DHCR24, POLRMT, PSMC5, SUCLG1, RAB5C, COX5A, THBS1, ATAD3B, RHOA, PPP1R12A, ARF4, RAB34, RAB5B, MACF1, LAP3, ATP5F1C, GRB2, TPI1, ALDH2, SLC2A1, DTYMK, RPL23A, CHCHD2, GTF3C4, FAR1, AASS, SNRNP40, AK4, MRPL38, CTTN, H2BC14, RHOT1, CENPV, EIF3B, PPA2
